Gene lists read by software from the paper's tables and supplementary files (Rummagene). Names were converted to human gene symbols, whatever the organism studied; row order is not kept.

Genes (164): BAG1, VPS13D, ABCA12, HKDC1, BSG, NOC2L, AFTPH, EPHA3, ECHDC2, MRC2, SLCO1A2, SLC7A10, TENM2, BPIFB6, CCDC40, ITIH6, MAP3K10, PALLD, KLHL17, JMJD1C, SPNS2, OR51S1, DLX3, EPPK1, SFMBT2, WDR44, HERC1, CTCF, GIGYF1, LAMB2, PRR35, COL6A3, RPL27A, SLC9B1, GRIN2A, ATXN2L, ZFAT, CASQ1, NOX4, LEPROTL1, VARS1, ZMYM4, PLEC, ATRIP, TBC1D16, SLC24A2, CACNA1G, CFAP53, GATAD2B, OSGIN1, YY1AP1, SMARCA5, FSIP2, RNF213, URB1, NANP, ST3GAL3, DSPP, CELSR2, WIZ, LMO7, KRTAP4-7, ATP6V1B1, NUP155, SP9, ZNF793, ATF6, SZT2, PLEKHG3, NFRKB, SMG1, NLRP3, GCAT, ZFYVE19, CWC27, RIN3, PPM1G, WSCD1, DDX31, KIF24, IGFBPL1, TMEM266, STOX1, CDK19, KCTD9, CUEDC1, TMEM82, TEX15, KMT2C, AKR7A3, TTN, MROH7, LAMA1, TYRO3, DDX1, NRCAM, PTK7, ADAT1, FUBP1, KLC4, TMEM230, PSG1, TSHZ1, ADAM29, SEC24C, PYCR1, CYP2A7, SLC24A4, AKAP6, EIF3E, COL4A2, PLCB2, RP1L1, TSSK1B, CIMIP2A, ANPEP, DAAM1, BDP1, HTT, HIPK4, TBP, LRBA, CCNE1, NAGS, ZBTB41, SPOCD1, MAML3, PSMB10, PRLR, BCOR, R3HCC1L, SLC22A31, CHCHD3, ADAMTS3, ARFGAP3, LRTM3, NEIL1, COPS8, CST9, STARD9, PPP2R5E, SCRIB, NSD2, RELA, TAOK2, IKBKB, MYO3A, RUNX3, PIGF, DDX28, TMPRSS15, ALMS1, ZNF891, TDRD15, FARP1, SIPA1L3, FBXW11, SENP7, PORCN, KIFAP3, SCP2D1, MBD6, DNAI2, RPS11
Column: elife-78469-fig1-data2.docx-0-Gene_name
Caption: for potential pathogenicity in known IEI genes. The remaining candidate DNVs are listed in **Figure 1—source data 2**  List of all candidate rare, coding de novo variants found in the cohort of IEI patients

Paper: PMC9635875
